Paper: PMC11001368
Source: Rummagene, which extracts columns of genes from supplementary tables. Genes are given as human symbols even where the study used another organism, and not in the table's order.

Column: IRNF_45_2284212.nxml-Table_3-Cluster
Genes (70): APOC1, APOC3, C1QB, C1R, C1S, C2, CCL19, CCL21, CCL5, CD2, CD48, CD52, CD53, CFB, CTSS, CX3CL1, CXCL16, CXCL6, CYBB, DOCK2, EGF, EGR1, F3, FCER1G, FGA, FOS, FOSB, G6PC1, GZMA, H2AC17, H2BC12, H3C11, H3C4, H3C7, H4C13, HCST, IFIT5, IFITM1, IFITM2, IKZF1, IL10RA, IL2RG, LAPTM5, LCN2, LCP1, LCP2, LDLR, LPL, LYZ, MMP7, MNDA, MPEG1, NR4A1, OAS3, PCK1, PLTP, PPARGC1A, PROM1, PTPRC, REN, RGS2, RNASE6, SAA1, TFRC, TGFB1, TGM2, TLR7, TYROBP, UCP2, ZFP36

Column: IRNF_45_2284212.nxml-Table_3-Node_IDs
Genes (8): ALB, C1QA, C1QC, DUSP1, FN1, IFI6, NR4A2, SERPINE1

Column: IRNF_45_2284212.nxml-Table_4-Transcription_factor
Genes (6): BRF2, CEBPB, EP300, RCOR1, ZEB1, ZKSCAN8
